Paper: PMC4262721
Gene lists read by software from the paper's tables and supplementary files (Rummagene). Names were converted to human gene symbols, whatever the organism studied; row order is not kept.

Column: v1.xml-Table_1-Gene
Genes (20): ACTN4 APOL1 ARHGDIA CD2AP COQ2 COQ6 INF2 LAMB2 LMX1B MYH9 MYO1E NPHS1 NPHS2 PDSS2 PLCE1 PTPRO SCARB2 SMARCAL1 TRPC6 WT1
